Paper: PMC4854847
Gene lists read by software from the paper's tables and supplementary files (Rummagene). Names were converted to human gene symbols, whatever the organism studied; row order is not kept.

Column: 41592_2016_BFnmeth3773_MOESM208_ESM.xlsx-Supplementary_Table_1-Unnamed_1
Caption: defined a biological context. Data for each context comprised time courses for ∼45 phosphoproteins (**Supplementary Table 1**)  Supplementary Table 1List of antibodies. (XLSX 18 kb)
Genes (129): CCNE1 TTF1 CCND1 IRS1 CDH1 VASP NOTCH1 YWHAE GATA3 NRAS FOXO3 PCNA KDR BIRC2 STMN1 DIABLO MAP2K1 BAK1 NF2 PGR RPTOR TGM2 ERBB3 PIK3R1 CHEK2 RAD51 MAPK9 IGFBP2 ANXA7 BCL2L1 ERBB2 PARK7 RAF1 MAPT RBM15 BID YWHAB BCL2 CASP9 TSC1 SMAD1 BECN1 SRSF1 MTOR PDCD4 EGFR PDK1 CTNNA1 SYK PTEN COL6A1 PTGS2 CDH2 CLDN7 EIF4EBP1 SCD PTCH1 CDKN1B KIT SNAI1 MYH11 EEF2 TFRC VHL CHEK1 XRCC1 FN1 SMAD3 PECAM1 CDKN1A SRC MYC MET NOTCH3 PXN CCNB1 IGF1R ACVRL1 TP53BP1 CDH3 MSH2 CASP3 BCL2L11 NCOA3 MRE11 SMAD4 RAD50 CDK1 EIF4G1 EEF2K KRAS CASP7 PARP1 PRKCA MAPK14 YBX1 RAB25 FOXM1 MGMT RPS6KB1 YAP1 ERCC1 BRAF AR RICTOR BAX RB1 ERRFI1 PTK2 ANXA1 YWHAZ MSH6 GAB2 ITGA2 PEA15 EIF4E LCK TSC2 TP53 DVL3 XIAP WWTR1 ESR1 CTNNB1 INPP4B CAV1 TIGAR PIK3CA STAT5A
